Source: Rummagene, which extracts columns of genes from supplementary tables. Genes are given as human symbols even where the study used another organism, and not in the table's order.

Genes (39): GDF5, LY6K, CASR, HNF1B, TNIP1, ETS1, ITGAM, MUC1, DDX6, LDLR, PPARG, PAG1, CHRNA3, USF3, TCF7L2, ELOVL2, CDH17, SNCA, MRPS30, IKZF1, TERT, GOSR2, SMAD3, HDAC9, TGFB2, GALNT2, UBE2L3, CCND1, FGFR2, PHLDB1, ARAP1, TOX3, MUC5B, MDM4, CDKN2A, PLPP3, APOA5, RUNX3, PITX1
Column: 41467_2024_49335_MOESM1_ESM.pdf-2-Unnamed_3; 41467_2024_49335_MOESM1_ESM.pdf-3-Unnamed_3

Genes (164): GAREM1, DOCK2, ST6GAL2, KIF26B, NLRP5, KIF21B, CD48, HOGA1, ZNF34, TENM4, CENPF, CCL5, ADAMTS13, GRIA1, TCF20, JAKMIP1, HYAL4, TAFA1, SLC5A7, ATP2B4, RYR1, CAPN13, TULP1, B3GALT5, EIF3I, ARB2A, UBXN1, FLG, KYNU, IL17RA, ZFHX3, CST2, ZFP36L2, ACSM2B, MTF1, AFAP1, FSCN1, SPG7, COL9A3, ARAP2, NLRP4, GP5, ENTPD8, PAMR1, LRRC4B, PDIK1L, STPG3, CRYBB2, SUPT3H, MICAL3, HOMER3, EMSY, COL19A1, ABCC10, GIT2, ZNF837, MYO6, RD3, DCHS1, AK9, FASN, ABI3, MC2R, LCORL, CRTAC1, NCSTN, OR5M8, ZC3H6, B3GALT6, CDH18, C4orf50, COL21A1, ITGB4, LILRB1, SETD1B, AGXT, ZBTB34, TRPM2, BUD13, DHX34, PDZD2, SLC44A3, MROH2A, ATP7B, CRB2, MS4A1, NANOGP8, IQSEC3, STIP1, SEZ6L2, PGGHG, FN3K, TECR, ABCD4, TMPRSS11A, MTSS2, SVOPL, AIFM2, KRT4, TRIO, RYR2, MAIP1, GRHL1, TMEM94, SAMSN1, EEF2K, EIF4A1, ZNF517, PCNX2, SLC25A39, KCNJ9, KLHL14, JAG2, TRPC7, CLEC20A, WNK2, POTEF, RIMBP3C, BRIP1, FGA, USP10, CABP2, SLC4A5, PGLYRP3, KIAA1549, ADGRF1, TERT, EFCAB12, CHRNB4, BECN2, HACD3, ZHX1-C8orf76, SPOPL, UTP11, KDM3B, FFAR2, INSL3, AATF, OR10A7, AHNAK, SACS, SNX33, SMYD1, ERI3, TFAP2B, PCARE, CARD14, TMPRSS11F, COL17A1, ESYT2, BMS1, BFAR, MYH4, FBXO22, LAMA5, ARID2, GOLGA3, MYEOV, IRX2, SCN10A, SPATA31C1, LRRC71, SMC1B, MROH9
Column: 41467_2024_49335_MOESM5_ESM.xlsx-sup_Data2-Gene

Paper: PMC11166658
